Paper: PMC5634546
Source: Rummagene, which extracts columns of genes from supplementary tables. Genes are given as human symbols even where the study used another organism, and not in the table's order.

Column: pone.0185476.s003.docx-0-Near_gene
Caption: We constructed wGRS based on the logistic regression analysis shown in **S3 Table**  Result of logistic regression analysis performed for weighting.(DOCX)  Click here for additional data file
Genes (7): SHROOM3, APOA5, AFG2B, CCL2, BRAP, PIP5K1B, CX3CR1

Column: pone.0185476.s001.docx-0-Near_gene
Caption: artery disease, stroke, and carotid artery disease. Detailed information of SNPs is shown in **S1 Table**  Characteristics of genotyped SNPs.(DOCX)  Click here for additional data file
Genes (48): MPO, PIP5K1B, GCKR, TGFBR2, ICAM1, CYBA, THPO, CETP, CX3CR1, AGER, LPL, ADD1, NOS3, LEPR, NPPA, GJA4, GPX1, PLCD1, MMP9, FABP2, LRP1, CCL2, LIPC, AGT, CRP, TGFB1, MTHFR, MTRR, SELP, AGTR1, APOE, WRN, IL10, DAB2, STC1, AFG2B, TFDP2, GNB3, VEGFA, LRP6, SHROOM3, ESR1, PTGIS, MTHFS, APOA5, SLC2A9, F7, MTR
